Paper: PMC6346099 (part 3 of 4)
Source: Rummagene, which extracts columns of genes from supplementary tables. Genes are given as human symbols even where the study used another organism, and not in the table's order.

Column: 41598_2018_37449_MOESM2_ESM.xlsx-Genes_from_Table_S4_females-PCB138xCDT4
Caption: Supplementary Material
Genes (1978): ILF2, NUDT11, ANKRD10, ZNF589, SMIM3, HYAL2, PDXDC1, CRYZ, MRPL3, KLHL42, HOMER1, KPNA5, RAP1B, SYNJ2BP, NCAPD3, PTP4A2, TAF1C, ATP9A, IKBKE, IER3IP1, PROSER2, PASK, SDHAF3, HAUS3, MALT1, KIAA0232, GPR50, HPS3, FBXO25, PNRC2, SYTL4, MTERF4, TRIM2, NFATC2IP, DNAJC16, UBP1, MANBAL, TMEM273, SLC25A11, HGD, TF, PRIM2, AANAT, C12orf75, FAM76A, MFSD1, STAB2, C2CD2, TBL2, ARL10, RBM4, CCDC69, BRIX1, PIK3IP1, RCC2, DGKZ, RAB21, KLHDC3, UBAC2, FAM78A, ZDBF2, ZNF544, GPR180, ARIH2, FAM89A, PAPLN, CDKN1B, H2AC6, ZNF74, NADK2, SNRNP40, SPCS2, HCCS, LSS, TSPAN33, PIK3R1, ZNF551, DENND1B, MORF4L2, MYH9, SPX, POMP, TMEM41A, PIGK, ARF6, ADSS2, LEPR, YWHAQ, IP6K2, CFAP97, RTL8C, SOCS2, KRIT1, KMT2C, ACTG1, MAP3K1, PAIP1, TMEM69, EXD3, ATP2A3, TBC1D8, CD151, HENMT1, ZBTB16, COX20, PRKCB, IBTK, ZBED1, HIPK2, CMTM5, DPH2, SRSF6, AASDH, GEMIN8, CCR4, MT-CO3, GRAP2, SPG21, ZDHHC14, SLC11A2, DNAJC6, KHDC4, DENND11, HMCES, CLYBL, PHKG2, PHYH, SMAD2, NDUFB4, DAZAP1, CAAP1, ERH, BCL10, ZNF469, STAT4, TM2D1, SNX9, SNX25, NAA16, ACSS1, LCN2, ZFP28, AAMP, CDK9, PIGP, PEX11B, METTL2B, PPP2R5D, BRD7, ANAPC7, HACD2, MT-ND6, HOXB2, RAB28, POLR1F, PFAS, ADH5, RPL13A, TSPOAP1, GSTM4, CD81, ZNF134, ZNF441, B3GALT6, MRRF, LPP, DPY19L4, PARD6B, STX1A, SQLE, FANCI, RPL35, TMEM267, POGZ, SH3BGR, SMARCAL1, OSTC, ZKSCAN7, MXRA7, ZNF548, MZT2B, P2RY1, MTLN, BET1, CRYAB, CHCHD3, ITGB5, MT-ND3, DRAM2, PRIMPOL, TIMP1, FABP5, API5, DLX4, CCK, SCRN1, RAB30, POP5, NOB1, STAG2, ALG2, ASAH1, HNRNPUL1, DAGLB, PLAG1, TUBA1C, TXNDC15, PRICKLE3, USP19, GOLT1B, NEURL3, ECHDC1, EIF4E, NUP107, MON1A, BAZ1B, COLGALT2, SIK3, ZNF488, DMAC2, FITM2, GTF2A2, PRMT2, MRS2, RMND5A, ABCF2, ARF5, CLIC5, ECH1, BEND2, HIP1R, STARD7, QRICH1, APOL6, SS18L2, PLEKHF2, MRPL42, CLIP4, AKT3, OSBPL3, USP37, DDOST, PABPC4, DOP1A, TMEM50B, SNX17, MAST4, TRIB2, OSBP, ZNF644, RAE1, VDAC3, ACYP2, GIPC1, EXOSC7, PAPPA, TM9SF4, IQCF2, RORA, CSRP1, TAF11, AK2, ENKUR, ZBTB6, AFAP1, SPTLC1, RBPMS2, POLE, DLG3, HPS5, CNOT6L, RTTN, CEP68, C1orf216, CWC27, MIX23, RRP1B, VIPR2, PMS2, SCG3, XYLT1, DTX3, EXOSC8, OPN1MW, FBXO34, PRDX4, BTRC, MT1F, PROSER3, PMEPA1, VPS45, COPS7B, FLNA, DIS3L2, DNAJC21, TMEM39B, PHETA2, TOR4A, BORCS5, GRK1, PPP1CC, GET1, GPD2, SC5D, ZMYND19, OVCA2, CUL5, ZNF528, BRD4, ATP6AP2, LEPROT, CHML, ZNF558, IPO9, DCUN1D5, ARCN1, TMEM248, MPRIP, GCOM1, MEIS1, EEF1A1, RGS18, NMD3, DNPEP, SNRPB2, MRPL46, ATP6V0A2, TVP23B, RRN3, FOXO1, ARHGAP6, ITGB3, CPSF6, FBXO46, EIF4A1, KIAA1143, IYD, ZNF570, RAB29, GEM, MLLT3, TAF2, EEF1E1, ERMARD, SDHD, FAM24B, RPRD1B, SCN3B, UHMK1, LEF1, CXCL5, LAT, KANK3, DCK, HHIPL2, MRPL37, CCDC88C, NANP, NRGN, VIL1, LRATD2, COG2, MFF, KIAA1328, GUCY1A1, UBTF, APEX1, MAGEH1, ZNF780A, CYCS, TMBIM4, HCRTR1, SASH3, SLC43A3, C1QA, KRABD3, PTMA, RAD51C, SNRPG, RPL13, TMEM255B, MRPS24, PBX4, LSG1, UQCC5, PTGS1, LCE2B, TCEAL8, GNPNAT1, SMARCB1, ZNF841, MEAF6, TM2D2, ZHX3, INO80C, PON2, CUL4B, POMGNT1, TRMT2A, MUTYH, IKZF2, DBNL, GOLGA8A, CAPN1, LRRC8C, MAMDC4, FASTKD4, CYP27A1, CCT4, TADA2A, SH3TC2, MOSPD1, GTF2H5, HNRNPA1L2, CD164, SCML2, UNC119, CAMTA1, GNAQ, FXN, EIF5A2, SDAD1, PRR12, PKM, KIF16B, GALNT12, XPO4, SATB1, SCAI, BCL7C, PRKX, TNRC6C, DNAH12, PHB1, NDC1, CTDNEP1, DNAJB6, ATG16L1, FAM120C, ANKRD11, CLEC1B, CTSA, KLHL36, TUBA8, TEX261, MRPL57, SPIN2B, DTWD2, STIP1, PLXND1, ZNF320, CDK2AP1, GOT2, BTAF1, C2orf69, NR3C2, CLEC2D, SCD, CLIP2, TIA1, ERCC4, RYBP, CNST, HOOK3, GUCY1B1, GGTA1, PLAAT1, MTHFR, UTP15, GAS1, ZMAT3, MSN, LCN15, RPGRIP1L, GAS2L1, SYNE1, IFI27L1, CCDC9B, SELENOT, MTG1, IL7R, BCR, ASGR1, ASIC3, CLCN3, BCOR, MRFAP1, POMGNT2, SUB1, OXA1L, NEB, LSM1, STRAP, LACC1, ADCY9, CHMP7, TMEM203, SLC2A4, DRD3, KLHL11, PACS2, RAB11FIP4, KAT6B, GP1BB, VMA22, MMS19, H2BC12, ARHGAP10, CALD1, CYP2D6, YWHAH, RAC1, ZFTA, GPR84, KLRF1, SEH1L, MAGED2, XBP1, CDC23, DNAAF9, TSHZ2, EEIG2, ZC4H2, ABRAXAS2, PRPF39, HINT1, CZIB, TXNDC9, ATP5PO, ZSCAN9, MMD, SETBP1, ANGEL2, RPS16, PKLR, DCPS, GNB5, UBE2K, ITPR1, ABI2, CASP8AP2, OPHN1, H3C10, DPYSL2, PIGM, DENND6A, HS3ST3B1, TPM3, PRKCA, MYO9A, CAPZA2, RPL6, PANK3, SPIN1, PLA2G12A, BRCC3, RPS3A, TRAPPC2, GEMIN4, NPM1, UQCC2, PTCD1, IMMT, KLRK1, ZDHHC21, FAM241A, C12orf43, CS, PUS7L, COMMD6, DTD2, MT-ND2, EIF3I, HMGB1, PGRMC1, NUDT14, RXRA, RNF121, HDGFL3, HPGD, FAM131A, IL31RA, KBTBD3, HNRNPA3, HOXD13, SLC60A2, RTKN2, AP1M1, SSB, PCYT1B, CCT2, PTPRJ, ZCCHC4, RSL24D1, SENP3, BANK1, CARD11, PJVK, ZBTB25, LIPT1, SMAD4, PPP1R8, PROS1, NXF2, L3MBTL3, GAS2, PLXNA1, ATP9B, OXTR, ICMT, ZNF83, ZNF721, NR1D2, TMEM64, APP, DENND5B, FBXW5, TBC1D9, CMSS1, LEPROTL1, JAM3, UBE3A, WDR1, DOT1L, STYX, ELAPOR1, RAD54L2, WDR43, DNAJC24, THAP7, PCYOX1, FANCF, PITRM1, TC2N, ZNF577, POU2AF1, RCBTB1, DENR, PPP1R13L, XPOT, TMBIM1, KDM3B, MRPL50, ERG28, CRLS1, RHBDD1, RNF157, MEX3C, NDUFA5, MRPL24, BCL7A, CEP15, ATP5MG, ZNF23, CHIC1, ELK4, PDCL3, H2BC21, ALDH4A1, CEP20, BRK1, DPF2, ME2, RBM19, MAGT1, LINS1, HPRT1, PRKAG1, NOC2L, PPP1R3F, KCTD15, MAL, NID1, STT3B, CNN2, EIF4EBP2, GNG11, KCTD20, SNIP1, ZNHIT6, LPXN, AP1S2, ANXA2R, CCDC14, GGA1, DCLRE1A, CLU, TCF3, TARBP1, TM9SF3, EXTL2, GABPA, TBC1D13, HNRNPU, LYPLA1, PIGO, NUDT15, TUBB, DERL1, ANGPT1, NAGA, TPMT, TCF12, DOCK9, TLK1, SLC2A11, SKA3, HAVCR2, COL5A2, FAM162A, TBCD, TGIF1, CUL2, PHACTR4, SFMBT2, NEK9, FAR1, DPY30, TCAF1, CDIP1, SIRT3, RPL34, NNT, ATP1A4, AHI1, DIAPH3, HSD17B8, TTC3, GATM, ZNF24, SPTSSA, ZFP91, ZDHHC19, TNRC6B, SMG1, GPSM2, LSM14A, SH2B1, ATXN7L1, SNRPD1, ADAT1, CSK, SLC29A1, PDE6G, NDUFAF6, TMEM230, MPHOSPH8, TYRO3, UBXN11, ZNF410, CD200R1, GSTA2, HNRNPH1, APH1A, GBA2, SVIP, WASHC3, SYNCRIP, BPI, SHQ1, RLIG1, MYCBP2, GABPB1, SLC2A13, SLC25A36, MIEF1, DNAJC4, USP47, VCL, ZNF706, EXOC5, SLC25A26, ADHFE1, THAP12, AFTPH, HSPH1, MGST3, INVS, CENPW, HSCB, EIF3F, FXYD2, BORCS6, H2BC15, MAP3K7CL, LNPK, SLC25A1, TPM2, DCUN1D4, PRICKLE1, DDHD1, NAA11, SPIN3, KLRC3, HMG20A, MZT1, SCGB1C1, ZNF506, PIGC, SPINT2, RAB4A, PRUNE1, SFXN1, ATP13A2, ZNF549, BCL2, ENTPD4, CEP57, AEBP2, RBM23, CLDN5, SLC16A7, CHTF8, HECTD1, TRUB1, TMEM256, PDE8B, USP22, CRYBG3, PARP16, OSCP1, PLEKHG4, VMA21, SNRPF, CMC1, HEMK1, STK38, EPRS1, CIRBP, ACER3, RNPS1, ECI2, CROCC, AMMECR1, SPATA24, SMARCA2, CYP4V2, TRAPPC1, EAPP, ZFAND4, ANKHD1, DSTN, SSU72, NIBAN2, CDYL, MICOS13, ZNF593, NOLC1, TSLIG2, GNAI3, SIGLEC6, FRAS1, SH2D1B, NAA35, TMEM200A, ZNF217, RNPEP, ZNF32, PHLPP2, SLC38A1, NAP1L1, RNF217, SRSF10, UBE2I, MDFIC, RAB40B, SERPINB6, ARHGAP17, PDK1, ERMAP, PUM1, FOXRED2, CRTAP, SP140L, METAP2, RAB11A, RRS1, SLC5A6, YKT6, TANC2, HYCC1, FOXK1, MTPN, LIN7B, POLR2D, EPN1, LPAR5, NKAPD1, DUS2, GRK5, HACD3, ATP5F1E, RGMB, ERI1, MAPKAP1, PDE12, CCDC117, GMPPB, GTF3C3, LIPC, FLNB, SRF, TAS2R14, PRMT6, TSN, NPTN, HNRNPK, SLC4A10, PLEKHG5, ZNF22, LMAN2, TSR2, HSPA4, HYLS1, MGAT2, DIDO1, RNF6, SGSH, DDX21, ANKZF1, TENT4B, PLAC8, TMEM126A, CAB39, SPOCD1, COPS4, CLCN6, RPL10L, SMU1, UBE2V2, UFL1, TAF9B, KLRC1, DNAJC9, NSD2, CCDC92, PACSIN1, RPLP0, MRPS10, SWAP70, GALNT2, GMFB, CUZD1, MAPRE2, BMI1, MAP1LC3B, FAM221A, HLA-DOA, TMA16, TTC12, SEC24A, PRDM2, CACNB3, ABHD15, RGPD6, LRBA, MTMR2, INSIG1, CSNK2A1, TAOK1, TIMM29, ATP2C1, EID1, ZNF709, PSMC4, CMC2, VIRMA, FXYD7, GTF2H3, UCK2, PRPS2, MLH3, POLE4, RMDN1, MEPCE, METTL15, ALOX12, RNF208, HSD17B7, RHOBTB1, FNIP2, GLUD1, ZNRF4, RFXAP, SPON2, TRIM4, RTN4IP1, SNX7, ZNF141, CCND3, INTS2, MRPL34, FYN, NUS1, STK26, DHCR7, ASB1, PTPN18, TINAG, HNRNPA1, TRDMT1, TG, LRCH1, USP44, FIGNL1, TMEM97, ZBTB7A, FMO5, BTG1, CLPX, PDLIM1, NOP53, ARHGAP35, UGT1A6, STS, HOPX, AMIGO2, PTBP1, ZNF337, LMNB2, SMYD4, RRP1, INTS3, KLF11, ANKLE2, MUC5AC, LYRM2, NUP155, RBM45, LIX1L, CSH1, CD160, NUDCD2, MDC1, SDC4, DDX3X, C3orf38, FAM91A1, PLK1, HSP90AA1, ZBTB41, UBE2G1, AFG2A, AAK1, ACADSB, TEX10, CLINT1, MUC7, PUS1, LPA, ABHD10, DHX35, COX6C, SLA2, ASAP2, ZNF395, PIH1D1, SPRYD4, TMEM185A, GLYATL1, SNX12, COX16, ZNF75D, EPHX2, RAD9A, PMP22, SMS, RCAN3, ICE2, DNLZ, TMPO, ARMC8, ANP32A, ZNF761, ANKAR, ERCC6L2, NCOA5, RB1, CLTC, NSD1, NUCKS1, MDFI, ZBED4, NCR1, RPA1, MT-CYB, SREK1, SELENOW, NINL, VPS26A, NUP93, NLK, KRTAP6-3, SMURF1, CDHR4, MRPS27, DDX24, FUCA2, COX4I1, BUB3, P2RY8, APBA2, LSM2, MTR, NUTF2, DYNLL1, XTBD1, TMEM42, ENTR1, MINDY1, EEA1, ADGRA2, IPO5, ATP1B1, SNRPE, RSL1D1, EXOC4, NOMO1, XRCC6, ACSBG1, BCL11B, RAB2A, MICU3, NPEPPS, POTEM, TSPAN3, FAABTP, VDAC1, ANAPC16, PRTFDC1, ZNF786, SLC4A7, GART, EIF4B, YWHAG, LYSMD3, FGD6, MAT1A, RTL8A, MAPRE1, TMEM245, IMMP2L, YTHDC1, SEC23IP, P2RY10, NLGN2, SFTPA1, LAX1, TSPAN18, CEP43, PDE4DIP, EFCAB11, ZNF71, FBXO32, ATP2A2, MRPL19, GSTO1, SHLD2, HOOK1, LIPA, CDK18, YWHAZ, AASDHPPT, MMGT1, TRRAP, TAF5L, PRKAR2B, KIAA1191, CMPK1, TEX101, SERPINI1, AK5, H2BC26, DARS2, EIF4A2, YTHDF2, MFAP3L, RHD, SREBF2, CDV3, SREK1IP1, TGFBRAP1, ZDHHC4, UBE2Q1, TPD52, THRB, SLC24A3, ELOVL7, ITPR3, CNIH1, MLEC, TLNRD1, E2F5, MCUR1, LRRC8B, LNPEP, DCAKD, CCDC88A, SLC10A3, HLA-DMA, RANGRF, LAMA5, IDNK, CTCF, APPL1, YPEL1, LIMD2, PIGY, ARMCX3, DYRK1A, SMPD4, BAMBI, PBLD, GRHPR, TRIM7, SAXO6, RDH14, MRPL20, PRKCQ, ITGB1, MORF4L1, NIT2, EIF2AK4, SNRPC, RPN2, VEPH1, ETS1, TMEM106B, PATZ1, VEGFC, PRKD3, COPS9, IDH2, ELP4, NRIP1, TRPS1, NSMCE1, RPF1, RNASEH2A, POFUT2, GNPDA1, CANX, YIPF5, IGLON5, GNL3, ASB10, PPP2CB, CXCR5, GFOD1, TMEM92, GATD3, GRSF1, RBM48, RBBP4, ZNF543, RRP36, TRAPPC13, H2BC3, KIF2A, ANKRD54, NDUFAF4, ESD, TCHH, STX18, TBXA2R, TRIM28, ZNF562, MT-ND1, ARMC1, ZNF664, UQCR11, LSM5, TRIM32, ZDHHC9, HELQ, MAP3K7, SLFN13, UBE2S, TESK1, SHOC2, FAM169A, CHCHD10, SLC5A10, METAP1, KAT5, AGK, CKS1B, C4B, COX7C, PTPN11, PDE5A, SLC22A23, MINPP1, ELMO2, MAGED1, ZMYND12, CYB5D2, UBIAD1, H2BC11, BCKDHB, ASMT, ARHGAP21, TFPI, GTPBP4, PPP3CB, MMP19, CRYL1, SP100, SYT6, MCM2, DCSTAMP, POLA1, PYROXD1, XPO1, KDR, ARHGEF9, ATP1A1, ALG13, KHDRBS1, CEP170B, SINHCAF, CCAR2, TULP4, FADS1, CDR2, PLOD3, HELZ, DUT, ZNF432, FUT8, MMRN1, CAPN15, ARID4B, ULK3, PHC1, NRF1, ACVR1C, SCAMP2, BUD23, KCNA3, GLOD4, UHRF2, NUP54, AKR7A2, NPHS1, BECN1, SH3YL1, LRRC8D, GNAZ, VPS13A, GINS3, KCTD10, NOTCH4, LANCL1, ATE1, RPL7A, CPNE3, HNRNPM, SS18, RPL10, HOMER2, AKAP8L, POGK, ZNF28, ADAM19, BTN3A1, DNAJC14, UBXN4, AKAP19, MITF, ULK4, PSMC5, RAB3C, GSTM2, CDC14B, HYPK, CCDC6, LIMS1, USP40, MKLN1, C11orf71, STAC3, BOD1, MBNL2, AGPAT3, RPL22, VPS11, ADO, SLIT3, FGF21, STIM1, CEP170, CTSL, TXNL4B, RDH10, EXOC2, H3C2, MRPS28, THAP2, RABL3, SLC33A1, AGTRAP, APLF, GOLPH3, ACTR3B, NOL9, PEX3, HNRNPH2, FAM168B, TSPYL1, ZNF778, SKIC3, CACNG7, UPF3A, TMED7-TICAM2, NSMCE3, AXIN2, ZNF530, CCNY, LMO7, TPST2, PREB, EML2, CYREN, ADPRM, BMP6, SLC13A2, NDUFA8, MTAP, SESN1, ZNF25, MYBL1, TAF3, SPACA9, STXBP6, FCMR, RASSF1, CASQ1, TUBB1, IQSEC2, EGLN3, ALG10, MGA, ELAVL1, UTP25, IL2RB, RELA, DNM3, ICAM2, CTDSPL, BLOC1S5, USP8, ANKRD13C, ARF1, MTNAP1, JUND, BORA, HEXIM2, REXO2, EI24, FBXO3, CHUK, AKAP11, FBXW11, ELP5, SMG6, DBP, ALG10B, CREG2, DOCK6, WDR11, F2R, NDUFC2, UBE2N, BABAM2, GPR137B, USP51, PLEKHB1, ZNF284, SLC8A3, DAD1, SCML1, TOR2A, ATG13, TRAPPC5, ARL6IP1, ZNF573, NPAT, MOB1B, PRKAB1, DHRS3, BAHCC1, ZNF581, RPL7L1, KPNA6, LTBP1, TSC22D1, MAGEB1, PJA2, PRDX1, FCRL3, PSMD5, NOC3L, CTDSP2, PRKDC, TPP1, S1PR1, PSMB2, EP400, ADCK5, PLEKHA1, MLXIP, KDM4C, RNGTT, NIFK, PYGB, CDADC1, RPS15A, SPAG7, DIMT1, TXK, RBX1, SUPT7L, L2HGDH, PTPMT1, HDAC2, SMAD5, RNF41, NF2, BEND5, ENOSF1, MYC, NAA15, MSANTD3, CNOT2, GTPBP8, TLE5, TAPT1, GSE1, YY1AP1, ZSCAN18, HS6ST1, KLF13, SRFBP1, AKR1B1, CTR9, ITGA2, C17orf75, CCDC85B, MAX, RNPEPL1, MRPS31, LRIG2, POLR3B, CAVIN1, NUDCD1, C1orf162, SNRPD3, ABCB9, PF4, PPIL1, SCRN2, DNAL1, ADRM1, TMTC3, ANO6, LSM6, PNOC, PRKAR1A, SLC71A2, CHI3L2, GTPBP2, EVA1C, PCK1, DMRTC1, SMNDC1, TMSB15B, NCKAP1, PPIA, PRRC2C, FUBP1, ZNF264, TSPYL5, MISO1, RHOU, ZMYM1, BPTF, DTYMK, MRPS35, NELFCD, SLC29A3, HPS1, TNPO3, USP24, C12orf76, ARPC1A, ABRAXAS1, CHD6, ITK, CMTR2, RBM3, PEMT, TOMM40, EEIG1, EIF3M, LETMD1, CALML3, SCNN1B, EPS8, CAND1, NAV2, CTSG, SLC25A5, ZBTB4, ARL2BP, MYLK, COL9A1, RACGAP1, NDRG3, ITGB3BP, PRRC1, LRP12, ACSL3, ANAPC5, IQCE, KRI1, ARL15, C2orf68, CTSW, BRAP, RPL17, KIR3DL2, WDR70, FMO4, CALM3, ZFAND6, PIP4P2, NDFIP2, OGFOD3, KANK1, IQCB1, CERS6, GPBP1L1, RCAN1, ARHGEF3, ATP6V0E2, GOSR2, PDK3, ZMAT5, LRPPRC, BDH2, LSM4, TRAPPC3L, SEC63, SNAPIN, GGT7, TMEM168, COX11, USO1, ZNF501, MPDU1, CRTC3, P3H3, RAB5B, DNAJC7, PSMG1, SCAMP3, OR52B2, TSNARE1, CYLD, WDR3, DHX9, GSTZ1, SLITRK4, DDX54, ASB8, PPBP, H2BC14, SMPD3, FOXJ1, CORO1C, ZNF783, CCDC85C, CBX6, XPNPEP1, IRAK4, ACD, TMEM220, KLHL22, ATPAF2, ABHD14B, ZKSCAN4, CYFIP2, TRIM44, MAP9, DDX18, CMC4, KLRG1, SGPP1, DHODH, ARPP19, PDE4A, TFB2M, OTUD4, TXLNG, ANKS6, SGIP1, DNAJC10, SRSF1, ZDHHC20, OR1E1, NOL3, ALS2CL, DHCR24, RIPPLY3, PGAM5, TTC17, CLASP2, IMPACT, ABHD2, SKIL, HLCS, ZNF792, CA5A, ZSCAN25, MEST, NR3C1, KPNA2, S100A4, WDR36, RPS9, ORAI1, DTWD1, R3HDM1, TRAF3IP2, TRMT10C, COMMD10, SAV1, TCEAL9, UQCRQ, PES1, SHMT2, ZMYM2, ITM2A, VGLL4, PRELID3B, ABCE1, COX7A1, CEPT1, NDUFAF2, RCCD1, AARSD1, MAK16, RBM41, PTPRH, GPER1, F13A1, TTC39C, SRP9, EPB41L2, OR10A2, HSD17B12, FCRLA, SEC31A, ABHD17A, KGD4, SOAT1, RPS3, DNAJC15, ELP2, MBTPS1, ARHGEF7, TSR1, GSPT2, BLOC1S6, BBX, ZNF619, DNAJC19, PRR7, TSTD2, TCEAL2, SPOUT1, H3C7, TPCN1, SDHAF2, NOP56, RAD17, MYO15B, HPCAL4, STARD3NL, DNAAF2, SUN1, PRKACB, DTNB, EFNB1, ZNF37A, PPP1R21, MTCL2, IRF8, SLC4A4, ARL14EP, FBXL6, MAPK6, SERINC2, ETAA1, C1orf226, H1-10, FRS2, SOCS5, TARDBP, C3orf52, MPV17, ARMCX6, RAN, KDM2A, MRPS30, PSMG2, NAA20, TMEM50A, CAVIN2, LRFN2, DCTD, TCERG1, FAM177A1, ATL1, TNPO1, ALCAM, PLEKHG1, ZNF682, DUS4L, DCTPP1, CAMSAP1, MED14, LACTBL1, SAR1A, TYW5, RPL15, RAC2, BSCL2, WRNIP1, PUS3, KRCC1, CALM1, COPA, P2RY12, BIN1, FADS3, PEX2, ANXA7, USP46, ABLIM1, MTRFR, EMC10, DOK6, TMSB15A, C22orf39, UBA5, COPZ1, BTBD7, ICE1, AGAP1, PARP3, SLAMF6, HADH, TSPAN14, PEX14, TTC19, PIN4, C2, SUPT16H, ZNF490, NOTUM, RHOA, CARD19, C8orf33, ANXA2, IGF1R, NENF, MAPK1IP1L, PDGFC, SEC61G, CDK20, FAM120B, LEFTY1, NIPA1, RHOC, ATP5MC3, COBLL1, PIK3CB, SPCS1, DMAC1, NDUFA12, PDGFA, CKMT1A, ZNF467, IMPDH2, RNF8, BLOC1S2, NMT2, ZBTB2, PCNP, BEX3, ZNF385D, MMP24, IMPA1, STK39, MAP2K5, SNCAIP, TMEM18, PDS5A, CAPN12, NDUFAB1, DYRK2, ISCA2, PSMD13, RBM4B, MIF4GD, COL4A5, HLA-DPA1, HDHD2, DOCK10, ACBD6, PRRC2B, EEF1B2, CERS2, ZNF584, TTC39B, NPAS1, RWDD2B, HMGN1, ZNF347, TOMM7, TRNAU1AP, TRIM72, SYNE2, H2AC8, ZCCHC10, CCDC47, RECQL5, URI1, CD9, ARHGAP5, TNFSF4, COMMD4, IKZF1, NHLRC3, DNM1L, DYNC2I1, CEP44, RUFY1, SYNM, TRUB2, NHP2, RTL6, SMAD1, RPS21, C6orf47, LIN7C, RHPN1, GNPDA2, RAB8B, FXYD6, CEP126, PACRGL, MED22, PFKM, CAPRIN1, QRSL1, FAAP100, SLC25A16, RPAIN, CYP4A11, UCHL3, CFL1, MOB1A, MRPS33, COX7A2L, TENT5B

Column: 41598_2018_37449_MOESM2_ESM.xlsx-Genes_from_Table_S4_females-PCB153xBcell
Caption: Supplementary Material
Genes (451): DRC4, CGGBP1, SRSF1, ZNF280C, TAP2, PFAS, ATL3, PSMB3, TAOK1, LRRC49, SUPT20H, SMAD2, ZNF219, SEC24D, DCK, ZDHHC14, STAG2, CTDNEP1, USP6, DDX17, DTWD2, UBE2N, BPTF, POLK, MTMR1, NFAT5, SH3BGR, CYRIB, ARF4, NPEPPS, OTUD4, GID8, TMEM200A, TMX4, RAB8B, NMT2, TRIM8, EIF4E, SETD1B, YWHAZ, KLF2, TJAP1, LSS, BTG1, MAP3K1, UBE2T, SLC4A2, MRPS27, FCHSD2, SOS2, RNGTT, GK5, ATXN7L1, SIN3A, PEX11B, SAR1A, MDM2, SMS, HNRNPA3, ST8SIA4, AKAP7, SLC60A2, PLEKHA2, C3orf52, GAPVD1, TMPO, ERO1B, NR3C1, DPAGT1, DDX3X, SLC9B2, ERRFI1, CSDE1, VPS13A, PLEKHG1, NR1D2, UHMK1, DESI1, TRMT1L, PGGT1B, LEMD3, SMARCA2, NUP58, ZYG11B, ZCCHC7, RAB5B, DIDO1, MFSD8, MYC, TIA1, PHF2, ATG3, CDR2, BOD1L1, TMEM41B, PJA2, TMOD3, CREBZF, DR1, EI24, ATP2C1, ARPP19, PRELID3B, NMD3, SMARCD2, SUB1, GPBP1L1, STX16, GNAI3, TMEM165, SLC25A12, UBR3, CEPT1, GOLM2, FAM161A, STAMBP, DENND1B, PGK1, RBM4B, RPL30, PTPRJ, SRF, CALM1, SLC35A5, FXN, OSBPL8, GPSM2, RASA1, DNAJB6, MTA1, FKBP7, ARFGEF1, PSMB2, UBE2W, BECN1, ERCC4, EIF1B, ZRANB2, S100A4, FBXO34, STAT3, RMI1, ESCO1, SRSF3, SEC62, DNAJC14, ARID4B, IFNA4, LSM1, PNRC2, MRPL42, FCHO2, UBFD1, ARF5, SS18L1, BLOC1S6, ZSCAN25, RIF1, TAS2R19, RCAN1, VPS41, SACS, IQCB1, MKLN1, UBE2B, AEBP2, GOLPH3, CNR1, CTDSP2, TARDBP, TNRC6B, TMT1A, TOR1AIP1, FYB1, MED14, USP32, ACTG1, LRCH1, CPNE3, BCL10, CRTAP, RPN1, DNAJC10, VHL, PPP1CA, DNAJC7, MGAT2, RMND5A, SIRPA, BCKDHB, ELAVL1, CD24, PCDHB11, UBE2K, ZFP91, PPP1CB, LEPR, RAD17, MTPN, PDZD8, SPG21, PLCL1, SP140L, SELENOT, AHCYL1, MED23, NDRG3, ERMAP, CLN8, MORF4L2, HNRNPH2, FLCN, EXOC2, CAPZA2, SMAD4, TMEM123, GSE1, ADAM29, USP46, DYRK2, AP1AR, ANP32A, LANCL1, MBOAT1, ANKHD1, TUBGCP3, HS3ST3B1, CSNK1E, ZNF236, TRIM58, ASB3, ZNF207, ANXA7, KCTD18, IKZF5, APLF, SLC25A17, MTM1, ZBED1, C2CD3, RRN3, ITCH, CCSAP, CSK, PCGF5, ABHD2, CCNG2, NBN, CASD1, SMNDC1, ZMAT3, CEP43, ORC5, LSM14A, AGO4, SNRPN, MYO9A, KIAA1143, KDM3B, CUL4B, GLUL, GCC2, TEF, TAF2, SRPK2, PABPC4, TRAPPC13, SLC2A8, RAP2C, ZNF28, API5, MYO6, HNRNPC, ASPH, SP3, ITPRID2, STAU1, ZBTB7A, VOPP1, SLC23A2, POLR3F, RNF41, RAB2A, PIGY, SNIP1, KDM5B, EIF4B, HEATR5A, ADPGK, MSL3, MOB4, TRERF1, ELOA, ATP2A3, OSTC, FAM135A, CRLF3, SIK3, SKIL, ARHGAP17, VIRMA, ARHGAP24, ZNF558, PKN2, ARCN1, RBM4, ZFAND6, TRANK1, CD164, ATP2A2, PTP4A2, DYNC1LI2, CCNY, LRIG2, FBXO46, H3-3A, SEC63, CHTF8, SENP2, SPIN3, DYRK1A, KLHDC1, PACSIN2, ATF2, WBP1L, C9orf72, ACAP2, TMEM230, LAMC1, RIPK2, ANKRD10, PDLIM5, ATG13, G3BP2, RBM3, EAPP, AIDA, ASB8, PLRG1, ARID4A, PPM1B, SP2, GIT2, RICTOR, LMAN2, GALNT2, ELAPOR1, PCMTD2, MBTPS1, ADSS2, ARMC8, TPM3, RRM2B, SRSF8, MYO15B, TVP23B, PGRMC2, RIPOR2, YTHDC1, PTMA, CDKN2AIP, KDM6A, CELSR1, R3HDM1, KHDC4, CBFB, VAPA, MTRF1L, PUM2, SNX13, TNRC18, KRCC1, LCOR, HPS3, PGAP2, VMA22, TCF12, BLTP1, CELF2, CHMP1B, COPS7B, RTF1, KATNBL1, SAXO6, SLC38A1, THAP12, SPICE1, BRWD3, SRBD1, HNRNPM, DENND5B, RNF217, YIPF5, MAPRE2, ZMYM2, SOAT1, ASCC1, INTS3, DCAF4, TGFBR2, CPEB4, UTRN, TNPO1, PARP8, CEP135, NREP, ZDHHC17, FAR1, RBBP4, MINPP1, ZC3HAV1, ACBD3, RALGAPB, RNPS1, EP300, PIKFYVE, NR2C1, ARRDC3, CAPRIN1, KDM1B, MXRA7, NONO, KIAA0232, SNX6, NFYC, L3MBTL3, FBXO3, MPHOSPH8, ARL6IP1, STAM2, DENND5A, SMG1, CTCF, ZC3H7B, HEATR5B, SPAST, KCTD5, PRKAR1A, DNMT3B, PRR14, RYBP, PHF21A, CUL4A, ZBTB2, EIF4E3, SEC61G, CDK12, RPL22, SMG7, MAP4K4, HHEX
